Paper: PMC12846754
Gene lists read by software from the paper's tables and supplementary files (Rummagene). Names were converted to human gene symbols, whatever the organism studied; row order is not kept.

Column: thnov16p3599s1.pdf-0-MYH9
Genes (14): ACTA1, ACTG1, FN1, HRNR, IMPDH2, MVP, MYH10, MYL12B, MYL6, MYO1C, MYO5A, TUBA1B, TUBB, VIM

Column: thnov16p3599s1.pdf-0-TGM2
Genes (14): ALB, ATP5F1A, COL1A2, GRN, MYO18A, MYO1B, RPL13, RPL3, RPL4, S100A7, S100A8, S100A9, TPM3, TPM4

Column: thnov16p3599s1.pdf-0-RPL6
Genes (12): ACTN1, DBT, GAPDH, HMGA1, LACTB, LMNA, MYO6, RPS29, RPS8, TOP2A, TRAP1, XRCC6

Column: thnov16p3599s1.pdf-0-RPL7A
Genes (14): ANKHD1, ATP5F1B, CALML5, EEF1A2, ENO1, HSP90AA1, PLEC, RPL14, RPL39, RPL8, RPLP1, THOC7, TXN, XRCC5
